Paper: PMC6219156
Source: Rummagene, which extracts columns of genes from supplementary tables. Genes are given as human symbols even where the study used another organism, and not in the table's order.

Column: 13046_2018_Article_897.nxml--Gene_name
Caption: Japan. All of the PCR primers used in this study are listed in Table **1**  The primers used in the PCR reaction and annealingCDKN1ACCNE2CCNA2CDK6MCM6BBC3GADD45ACDK1
Genes (8): GADD45A, BBC3, CCNA2, MCM6, CCNE2, CDK6, CDKN1A, CDK1
